Paper: PMC5001582
Source: Rummagene, which extracts columns of genes from supplementary tables. Genes are given as human symbols even where the study used another organism, and not in the table's order.

Column: gkw252.nxml--Mammals
Caption: The core cohesin complex consists of structural maintenance of chromosomes (SMC) proteins, Psm3 and Psm**1**  Nomenclature of the cohesin subunits in various organismsSMC1ASMC1BSMC3RAD21REC8SA1/STAG1SA2/STAG2SA3/STAG3
Genes (5): RAD21, REC8, SMC1A, SMC1B, SMC3
